Source: Rummagene, which extracts columns of genes from supplementary tables. Genes are given as human symbols even where the study used another organism, and not in the table's order.

Genes (2039): GCC2 SYNE1 POM121 DDX3X CLASRP YWHAZ GYPC EID1 EFCAB14 RHBDD2 ARHGAP15 ACO2 DAPP1 PARVG ACAP1 TMEM230 DDIT3 UBL5 DMXL1 MIF HINT1 ARHGEF1 HLA-DQA1 ARPC4 ELF2 RPL35 RBM7 CELF2 FAM32A ROMO1 ZFP36 CAMLG SF3B4 GANAB RPS19 ATXN10 ATF7IP2 DNAJC8 RPL13A RANGRF POU2F2 TUBA1A BRD2 GARS1 LAMTOR1 RNF167 CIB1 RPL17 SGSM3 CCT6A TAF9 STK17A IKZF1 SDR39U1 CCT8 EWSR1 RPSA ZNG1A ARPP19 TOX4 LCP1 AKT2 NACA TRIR G3BP2 LSM12 MAPK1IP1L MPV17 RPS25 BTF3 SIPA1L3 PTPMT1 CSNK1D CENPC SEPTIN6 SMIM14 SCP2 EML4 UBA52 NADSYN1 RBX1 AP1B1 BBLN PDAP1 SLC71A1 TLE5 DUT TAF7 AP1S2 CYB561A3 NRDC SNRNP70 YLPM1 CXCR4 EIF3F TFEB PDS5A STXBP2 CSK CNN2 HMGA1 GNG7 H2AZ2 ANXA4 ANKHD1 SLC35A4 HPCAL1 PDCD5 VAPA FLOT2 NR1H2 CACYBP RILPL2 IRF2BP2 ATP5MJ MAP3K8 RABGAP1L NDUFB9 CLTA DNAJB6 SSNA1 POLR2L SIGIRR ZNF292 TMEM219 CSDE1 C12orf57 ENO1 SPCS1 COX17 CXXC1 PRELID3B FAM174C LDB1 LIMD2 HSP90B1 INPP5D P2RY10 RER1 COX7A2L NCF1 ARID1A GNAI2 EMC3 TNFAIP3 HLA-C TPD52 SLU7 MT-CO1 BIN2 SBNO1 IMPDH1 ITGB1 YDJC HERPUD2 ZCCHC7 PLEKHF2 EIF5 SNRPN STARD7 GDI1 ARHGEF6 HNRNPUL1 CTBP1 ATP5F1E RPS23 MAP4K2 PTPRC NME2 EBF1 CYTH4 SP140L MRPL52 PTOV1 DHX9 TSN RAB2A MEAF6 NXT1 RPL35A DGLUCY SRSF2 TRAPPC2L DNAJC10 MRPS6 HERPUD1 CTPS1 TCF25 BCL7B RPS9 ELF1 SYNGR2 PSMA4 SCNM1 REX1BD HNRNPA1L2 MDH1 CDCA7L FTH1 KDM5A MT-CO3 MRPL53 BCAS4 KPNA2 MAPRE1 HNRNPA1L3 HNRNPM DDX39B PSMD2 MT-ND4L TTC3 FBXO7 DBI FCRL2 TPP2 NDEL1 LSM4 SSU72 PPCS ITPR1 PDLIM2 NGLY1 PGLS CHCHD2 IFITM3 CCNG1 UGCG FRG1 LSM2 WBP11 HELZ ARHGAP1 SEC61B PIEZO1 WDR43 TES NDUFB7 PXK OGDH DCTN2 STX7 ARF6 RNF138 DOCK10 RSRP1 CALR CDK2AP2 DBNL UPF2 RGS1 PLEKHJ1 PCBP2 DCTN1 RPL36 DIDO1 EXOSC10 KAT6A CR1 RNPEPL1 RBM22 TPM3 CD82 SERINC1 FGD3 CANX MYL12B BZW1 BCAS2 CNST PFDN4 ITM2C CERT1 LAPTM5 COXFA4 ACAA1 ARHGAP30 FAM204A MT-ND3 TMEM154 EGR1 RASGRP3 EIF4G2 NR4A2 KRTCAP2 VPS51 RAB11A RSAD1 RIPOR2 ATP5F1D CYBC1 FCRLA SEM1 YTHDC1 NSMCE1 DECR1 USP10 TMBIM4 UQCR10 MRPL55 ITGB2 BLOC1S2 SHKBP1 MRPS21 RBM8A SYVN1 CD81 ATP6V0B GPATCH8 ITSN2 DYNLL1 NRROS TCF4 CS IFI27L2 GMFG RELB NOTCH2NLA CTC1 MYL6 SSBP4 AKAP9 TSPAN33 OGT P2RX5 SZRD1 IDH3G SCPEP1 CCNDBP1 ADAM19 RGS2 PTBP3 RBIS KLF10 HUWE1 ZNF280D TOMM7 PRKD2 WSB1 CTSS NDUFAF8 CHP1 NCF4 EIF2AK2 CUL4A NAA15 ATP6V1F CDK14 ATP5MC1 AKIRIN1 FNBP4 EIF4EBP2 RBM4 TMF1 TRIB2 PRRC2A APEX1 MRPL41 RNASEH2C PPP1R12A SPG21 RSU1 CUL5 ST13 SIK1 ERVK3-1 IK TOB2 AMD1 ZYX FMNL1 HSP90AA1 TMT1A EIF3G DNTTIP2 POLR3E UCP2 ARHGDIB MT-CO2 TMEM147 ATG16L2 TMEM50A RHOA PYCARD TUBB4B KAT7 CYTH1 NDE1 PRR13 DENR LRP10 KGD4 PGAM1 PDXDC1 RPS27A CWC15 SNRPD2 SEC13 RPL37A H2BC12 LPP NRBP1 BCAP31 TSPYL4 NPIPB5 ZNF581 SEC62 TSPO NUB1 ZNF106 SEPTIN1 KDM2A ESYT1 SERF2 POLR2E NECAP2 APRT PSME3 PSMC6 STAT6 RAB4B SCAMP2 VAMP1 TIFA PRRC2C RABEP1 SRSF4 YKT6 CHCHD7 ADAM28 PARP15 VDAC1 MBTPS1 TTC7A SNU13 SERTAD2 ARLN GIT2 SH3BGRL RBMX PPP6R2 LNPEP RFX5 CMTM7 APBB1IP RAB1A PSMA3 ACTR2 S1PR4 BACC1 YWHAQ HLA-DPB1 HLA-DRA TMEM87A HBP1 B4GALT1 NAPRT DAP3 RPL6 GNAS SLC44A2 FCRL3 ATP5MK PNKD RANBP1 ANP32B ANAPC11 BCLAF1 PRDX2 CCNI SNRPB2 RPL22 ARHGAP27 FGR DDX17 DEF8 UQCRH SCIMP ATRAID SPIDR RPL41 ARF4 MEF2C ENSA RPSA2 YIPF3 NEDD9 ECE1 RPL27A DGKA IRF8 UTRN NHP2 AKNA ATP5PO NDUFA13 ARPC5 RPL23A EIF3E OCIAD2 DYNLRB1 RRAS2 LENG8 PHTF2 RPS3 UQCRC2 BABAM1 ALOX5 CORO7 RAF1 RCSD1 ATP5MG AKR1A1 COMMD6 TAX1BP1 MSN CLIC1 DDOST OSTF1 RBM25 ACTB SEC31A NSD3 CCAR1 HNRNPA3 GLUD1 PRDX1 TPR AP2M1 NLRC5 ATG13 COPZ1 POLR2G TMEM59 ATXN7L3B SQSTM1 PRMT1 NDUFA6 RTF1 KLF12 VAMP2 EAF2 FIBP MS4A1 ITM2B TCERG1 TP53I11 SLC38A2 SNRPG MYC UBE2N PNOC POLR3GL MCRIP1 ORAI1 RAC2 MOB3A GDI2 UQCRQ UBR2 RPS2 USP3 PLAC8 TUBA4A HNRNPA2B1 EEF2 RNF187 ACTG1 NDUFAF3 CDKN1A UBB TMEM183A ATP1A1 RPLP2 SELENOF NUTF2 RPL13 HGS TBC1D5 SYTL1 S100A4 TTC19 UBE2I PPM1K DNAJC4 UFM1 IKZF3 PTMA PSMB4 ZNF331 CFLAR ARHGAP17 COX7A2 SAMD8 IST1 TOMM6 NOB1 ATP6V0D1 EIF3I SMARCC2 NT5C PRDM2 PSMB9 S1PR1 PLCG2 GOLM2 PALM2AKAP2 SLC35E2B RHOT2 CAMK1D AP2S1 WDR83OS LY86 HNRNPA0 BUB3 GPX4 TNFAIP8 PDIA6 TMEM109 FLII GRK2 PIAS1 GOLGA8B TMEM134 PPP1R15B RPN1 RPL30 HLA-G SLC25A6 RBM26 DENND4A DAP VCP MZT2B THOC2 PTBP1 TBC1D1 CALM3 PPP2R5C HNRNPC PTGES3 TSC22D3 SPINT2 TRA2B CDK13 SMAP2 PPIF TBL1XR1 ISCU PSME2 G3BP1 CAMTA1 PNKP HECTD1 SLC25A1 RPS26 RPL11 SNX17 SON COBLL1 TBCA TARDBP EHD3 SMC6 SNAP23 PHACTR4 HSD17B10 IL2RG TMUB1 COMMD7 FBXW5 GGNBP2 METAP2 HP1BP3 ABLIM1 TWF2 CHPT1 CHURC1 INO80D PLEK PFDN1 PRMT2 TMED10 SMAGP TMUB2 KTN1 VPS13B HMGN2 CEBPG HLA-F SMARCE1 SSH2 UBE2L6 YTHDF2 RAPGEF1 TCOF1 SRP9 CD164 CD80 ZNHIT1 SELL SET SEPTIN7 ADGRE5 RPLP0 ATP5F1B CCDC85B IDH3B INPP5K BCL11A FAM120B ARL6IP5 NOL7 RPL23 CHRAC1 CNOT1 EDF1 TKFC MRPL9 RPL14 PTDSS1 MRPL28 MED28 BTG2 SNRPA SRSF10 RPL7 AFF3 IL10RA SNRPA1 PIM2 CCDC59 RPS10 LONP2 HLA-B TPT1 IRF5 TRAF3 PRDX6 IMP3 ACTR3 NDUFB4 RNH1 PARP12 PARP1 ALDOA GEN1 ARPC1B BIN1 FERMT3 DENND4B RAB29 NDUFB2 RBBP4 YARS1 ITGAE JUN ILF2 IRF1 RPS29 PRKACB CYBA PCNP SREBF2 PARK7 OAZ1 C1QBP DAXX NCOA3 TMA7 NDUFA1 TUT4 RALGPS2 DGKD C16orf54 RPLP1 APPL1 SSR4 ZNF451 FOSB NDUFV1 SOD2 KYNU FAU RIPK2 SRP14 LY9 CHD7 MYO1F UQCRFS1 FNBP1 HK1 PSMB10 CDC42SE1 AIP HSPD1 SERP1 LATS1 BCL2A1 LMAN2 LYRM2 RCN2 MYO1G PPP1R14A JCHAIN MAP1LC3B EIF3D DDX21 GSN ZNF644 CAND1 HLA-DMA PAXX LY6E TP53INP1 EPS15L1 UCKL1 SMIM26 WDFY4 CALM1 ST8SIA4 PSMD7 ATG12 RPS21 SSB PSMB3 PHPT1 COX5B PRPS1 BTK ADD3 HNRNPD EIF3H PPP4C VOPP1 NOP53 GLIPR1 DUS2 MICOS13 ATP5MF MRTFA AURKAIP1 H2AZ1 SELENOK HNRNPA1 ID3 MAN2B1 HNRNPK DDX54 RPL38 HLA-DQA2 MVP PDIA3 PNRC1 NDUFA11 RPA3 RAB8A KANSL1 PIM1 KANSL2 CDK11A MTDH TOMM20 TAGLN2 TRAPPC1 PMF1 EPS15 KRAS SLC25A3 RPS8 LITAF ATP5PF GSTP1 THRAP3 PCM1 REST AKIRIN2 CNPY2 POLE3 LDHB SEC11A CELF1 PCSK7 SDHB PPP1CA RPL9 MON2 ARIH2 GGA1 SUB1 PTPN6 TRMT112 ATP2A3 RPS16 C12orf75 KMT2D CCT4 PCBP1 MAP4 PPP1R7 ASXL1 TGFBR2 ARHGEF18 TYK2 LYPLA1 UBE2J1 MOAP1 BTN3A1 EEF1B2 SIDT2 CYBB CD79A GADD45GIP1 EIF6 OVCA2 XRN2 IFITM1 PPP2R1A SRSF11 NOTCH2 FCMR RPS14 ADPGK HMG20B S100A10 PSMB8 TMBIM6 NCBP2 EIF3K MIDEAS NDUFB1 TMEM243 PIK3IP1 POLR1D FGD2 ILF3 MARCKSL1 RPS18 EHD1 MAPRE2 ABTB1 HHEX ATXN2L IFI16 RAN RPS4X PRPF40A DNAJC2 RPS11 PRDX5 MRPS15 ARCN1 CIRBP SND1 TMEM138 FAM133B VHL SNX22 H4C3 LUC7L3 ADK ZBTB1 ENTPD4 RNF7 PIK3AP1 UNC13D LSM14A RPL19 CLK3 SNRPE PTRHD1 CIITA ATP6V0C JAK1 IER5 ETFB SCFD1 CASP8 RSF1 ZNF821 PI4KB SAFB2 PAIP2 NGDN YME1L1 PFDN5 CARD16 ASH1L CSNK1A1 SPI1 RGS19 ARL6IP1 SVIP BECN1 IQSEC1 USP16 TLE1 ANKRD12 MICOS10 RNF149 AP2B1 ARHGAP24 STRAP BUD31 OCIAD1 PRPF31 SFPQ NDUFA5 EPC1 EIF5A PPP2CA NUBP2 NPIPB3 UBL7 PSMD9 ANKRD10 MYL12A BTG1 ALKBH7 CRIP2 FRYL PTPN11 SASH3 EIF5AL1 CCDC6 PRKDC LYST HMGN3 TBC1D10C IP6K2 STOML2 RPA2 CDC37 PWP1 SYNE2 CYB5R4 PRRC2B BANF1 CD74 PDE4B MIIP NCKAP1L LRCH4 ZC3H11A BIRC6 FOS CD53 LMBRD1 DAD1 SPTBN1 RAB11FIP1 SIPA1 KDM4B HNRNPU GRN EMC7 CLEC2D CDC42 FKBP1A CBLL1 XRCC6 RHOH WDR45 SNX6 DCTD MYCBP2 EIF1 HLA-DPA1 WIPF1 GPI SHFL MT-ND5 RAB7A RNGTT CHD1 RNF4 PSMD4 FCRL5 PMPCB DELE1 ETNK1 GPAA1 BABAM2 PDCD4 NOP58 FCRL1 SRP72 ANAPC5 CCS RPS20 DUSP1 SUMF2 EPB41 FGFR1OP2 TRAPPC5 RNMT EIF1B RABEP2 CDKN2D RBM3 MAF1 IRAG2 NONO PPP1R2 MAP4K1 SPPL2B ZC3H15 PLSCR3 ZFAND6 CD24 CCT5 CNBP DNAJB1 PFKL RFTN1 UPK3BL1 CAP1 CDC123 ARF5 ELOF1 PPP2R3C TRPC4AP STK26 SRP19 SCAND1 GOLPH3 EVI2B ZFP36L2 UBC HSP90AB1 IGFLR1 DHPS FLI1 CCNL1 HEATR5B MT-ND6 CXCR5 DDAH2 ECHS1 GSTK1 S100A6 BTAF1 RPS28 SUMO3 WDR33 CLIC4 COX7B TMC6 RBM34 CD22 VMA22 APH1A CAST STK4 KLF6 EMP3 HLA-DOA CYB5R3 SCARB1 RAMAC TMEM248 SNX11 ATP6V1G1 CYFIP2 RAB24 AFF4 TMEM175 DBF4 LRRFIP1 CYRIB HADHA VTI1A PSAP STK10 CAPN1 ALDH9A1 APOBEC3C TNFRSF13B KLC1 PHF3 ARID5B CAT UQCRC1 TAF1D DUSP2 SDF4 GNB2 NFKBIA MARCHF1 RUNX3 ACP5 PLP2 PCIF1 CREBBP CHTF8 NDUFC1 MT-CYB ATP6V0E1 RBM5 POLR2F FUNDC2 BRWD1 SERPINB1 TLN1 MLF2 RAB5IF IFT57 BTN3A2 NOTCH2NLB IDS MPG RPL39 UFD1 GTF2B CD40 SEL1L3 ZFAND2A CALHM6 ABCF1 PHACTR1 SLC25A39 PNPLA2 MACROH2A1 NDUFS6 MCM5 ARHGAP4 RPS24 GABARAPL2 PSENEN RABGGTB RASAL3 SHISA5 METTL17 ACIN1 ASCC2 MAP3K1 PNPLA8 SF3B5 MTSS1 CCDC69 CNDP2 KRR1 PMAIP1 NIPSNAP2 PHF11 CXCR3 BSG TIMM23 PBXIP1 JTB POM121C BLCAP RPL10A CDK5RAP3 SEC24B RBBP6 CHD9 TMEM256 CNOT2 ZNG1E MAN2A1 DPF2 HCFC1 CXXC5 MYH9 PRKCSH HOPX RPL32 GPR183 KAT6B UQCRB ERCC3 NDUFA3 DARS1 ADSL GANC RPL15 COX4I1 PSMA5 DCP1A SNX29 NAMPT RPL36A NOC3L CAPNS1 ALG13 RBM33 BACH1 SLC50A1 PIH1D1 CHMP7 WASF2 PPP3CC PPP1R15A SH3KBP1 PPP4R3B PHF20 UTP18 DMTF1 CD44 DPP7 HIP1R TAGAP MT-ND2 CHLSN CHTOP LAMTOR5 DGUOK BIRC3 SF1 EIF2AK1 RBM39 CAPN2 ANAPC15 UVRAG MTPN LASP1 UPF3A RPL8 KMT2A SNRPD1 SH3BGRL3 ZFP36L1 AKAP8 B2M LUC7L ASAH1 ANKRD36C MT-ND1 MYADM TKT SLC25A5 PPIB TMEM258 EVL IMPDH2 TAPBP FLNA MRFAP1 NOSIP DIABLO NSF PDLIM1 SEC61A1 TCF3 RNF19A RASSF2 OGA CD55 NUCLEOLIN HNRNPH3 ATP5ME VPS4A SRCAP RBCK1 MIEN1 DCXR DOK3 MRPL23 RPS4Y1 BAZ1A EPRS1 STUB1 SYNC NUAK2 MKRN1 KLHL6 TPI1 GPX1 COPE SPSB3 ARL2BP CLNS1A TNIP1 PHB2 FBXW11 ARID4B DHX8 EIF4A3 URM1 LPXN ATP5F1A STRBP PPHLN1 DDX6 RESF1 DEDD2 DOCK2 EMB UFC1 RPL34 MDM4 MRPS34 TPM4 CPSF6 SAT1 LOC102724023 LTB ALOX5AP ARSA MT-ATP8 CHD4 NFKB2 NEDD8 ENTPD1 RAB1B LSM3 ATF7IP RAD23A RIC1 VPREB3 PITPNB MFF PPP1CC SLC2A3 CMPK1 PRKAR1A EEF1A1 ORAI2 PREX1 OTUB1 ETF1 GUK1 PSMD13 FTL LTA4H UBA7 CIRSR COPA RPS7 SEPTIN9 HSPA8 TBC1D22A LYPLAL1 HDAC3 CCT7 PSMB6 ZNF24 TMEM205 SNX5 MCUB NKTR CNPPD1 METTL3 SKAP2 UBA1 P4HB CMTM6 HADHB DAZAP2 ABI1 EIF4A1 GRSF1 PSPC1 PSMA1 IDH2 COPS6 CD83 SPAG7 RAB5C RABAC1 MEF2D ACADVL COMMD3 RBM12 CFAP20 ITGA4 UXT SOD1 TPP1 BCL3 IDI1 PIN1 OXA1L SPPL2A SEC61G PTP4A1 ACTN4 MTERF4 COX19 MAP2K2 CYLD POMP RSBN1 CDC42SE2 ELMO1 EP300 YY1 NDUFS7 MRPL43 STMP1 RPS13 NGRN CSRNP1 TMC8 NFKBIZ RPN2 AP1G2 HNRNPF VASP RPL18 OST4 ANXA5 POLR2J TBCB ATP2B1 HSPA4 ERP44 SMCHD1 RPL36AL PPIG PIK3R5 ARPC5L LOC102724594 TNFRSF13C MACF1 GAK DOCK8 MRPL33 WASHC4 RHOG EIF3C RPS15A POLD4 MTHFD1 N4BP2L2 PDCD6IP SAMSN1 PET100 ECH1 FOXP1 PTK2B CA5B RPS17 NAP1L1 HIF1A TRAF5 CSTB CPNE5 ATF6B PHKB HNRNPH2 ORMDL1 RSRC2 ZC3HAV1 TOR3A ERP29 FXYD5 H3-3A GRHPR TNFRSF14 HVCN1 REEP5 XPA TRIM38 KIF5B WIPI2 DDA1 GRB2 TRA2A RPS12 FNIP1 PAK2 RPS27 CCDC32 CHD2 ASCC3 MIF4GD ARL5A IL16 TEX264 HM13 SNRPD3 CTSH GABARAP POLR2B CCT3 EIF2S3 UBE2G1 USF1 TUBB CDC5L CLINT1 AMFR SH3GLB1 ARL4A COX6C TMEM156 DDX18 RPS6KB2 LSM7 RPL3 UBE2A GPCPD1 MBD4 MRPL11 SEC11C PSIP1 PAX5 GNG5 MT-ATP6 FUS ITFG2 ABHD14B GPS1 PAN3 NDUFS8 PKM BEST1 C9orf78 RPL27 GPBP1 C18orf32 MTCH1 TENT5C PPM1G ZNF460 PLPP5 ANAPC16 MED10 IMP4 SARAF IL27RA LDHA TALDO1 SH3BP5 AIMP1 NDUFB11 HSH2D ATP5MC3 DDX46 MED6 SLTM MRPS24 VAMP8 C1orf162 CLDND1 TAF10 SMARCB1 RWDD1 GAPDH DDT MAT2B DCAF8 SYK OS9 COPS9 CHMP1A POLR2A RMC1 GTF3A LLPH VPS13C PRKCD RNF114 RPL22L1 HDAC1 TSTD1 HLA-DOB NECAP1 PELI1 SH2B3 BRK1 OSER1 SH3D19 USP9X CKAP4 SRSF3 DNAJC7 RNF213 DNAJA1 SRPK2 HLA-DRB1 OSBPL10 PEBP1 SLC3A2 ITPA NDUFA10 RPS6 CPSF7 MAP2K3 NUCB1 GHITM EEF1D RTRAF NSFL1C BCL10 ICAM3 TRAF3IP3 MTG1 ODC1 GTF2I CSNK1G3 FAM117B PKN1 RNF141 NIPBL ITGB7 ATP5F1C IFITM2 IRF7 FKBP8 SMARCA2 YWHAB PIKFYVE ANXA6 MCM3AP LSP1 HCLS1 CASP4 NUP88 MMADHC NDUFB10 H3-3B YPEL5 GTF3C6 QARS1 TAOK3 PSMC5 SNRPB SCAMP3 KDM4C TMED3 GLG1 ADIPOR1 SPCS2 HLA-DQB1 IL4R BCL7A PYURF CHMP2B SP100 C19orf53 RREB1 DEK PPA1 ZNF706 CLPP RASSF1 COX7C ACAP2 AKAP13 TCEA1 PHYKPL GLRX3 UBE2D2 HLA-DMB ARHGAP9 RANBP2 NDUFA2 MRPS30 MRPL40 CD79B PSMC3 COX5A SS18L2 PDCD6 RIPOR1 RAP1B EIF2A UBE2V1 MRPS16 SP110 NAXE MAT2A RPS15 RBBP7 DENND1C PLD4 CD27 CD19 RAD21 PRELID1 IFI30 RPL5 TCIRG1 ATP5PB YWHAH WDR1 FAM53B NSD1 ARGLU1 XBP1 POLR2J3 ZNF410 AMZ2 BLNK PARP14 PAPOLA GGA2 NDUFS5 PSMB1 SRRM2 EXOC2 EZR MSL3 USP6NL TNIP2 AP1M1 FBL SEPTIN2 C11orf58 HMGB1 ZBTB20 NDUFC2 DHX36 ERGIC3 YBX1 SLX1A PSMA2 SLX1B POU2AF1 SFT2D2 ZMYM2 SRSF7 SFSWAP NEK6 MRPL20 LAPTM4A CCDC167 DDX39A NDUFAB1 ARID5A NCOR1 MED30 LAMTOR4 ZFC3H1 NHERF1 ZEB2 MBP ANXA2 CDK16 NEIL1 IFRD1 BAG1 EGLN2 ADAM8 GRAMD1C C3orf38 PDCD2 RC3H1 TFRC ATP5MC2 THEMIS2 RAC1 TMEM123 TRADD PFN1 TNFRSF10A KLF3 CD99 RPL24 UBE2D3 TGOLN2 PUF60 PA2G4 OFD1 USP24 SF3A1 IRF9 SLC2A1 GAPT QRSL1 MT-ND4 PCF11 MZT2A IRF4 R3HDM4 RPF1 CNOT8 HLA-DRB5 SMDT1 ZNF800 NOTCH2NLC FOXN3 CALM2 EED FBXL5 DPP9 RAB30 SSBP1 TMEM160 EMC4 TTC14 SRGAP2 MIS18BP1 POLE4 JUNB SIGLEC10 SNW1 RO60 PNN CCT2 TTI2 PARN HSF1 CAMK2D PRPF38B LYN PABPC1 CUTA TENT2 RB1 RPL21 ZNF687 DUSP22 CHMP3 UQCR11 MFNG SPIB ARHGAP25 TMED2 CNTRL GRAP EIF3A MYD88 PDE4D RPS19BP1 NDUFA9 RPL31 RSL24D1 RPS27L RALY PHC3 MARF1 SHMT2 NIP7 GOLGA4 ADD1 SRRM1 BANK1 MARCKS MPHOSPH8 SCAF4 STIM2 PEX16 GRK3 BLK RPAIN NXF1 TFAM ST6GAL1 LBH SLC25A45 ZCRB1 ERICH1 ELOVL1 SUMO2 TRAM1 CYC1 KLF2 RPL18A MOB1A NELFE PROSER1 IER2 SUMO1 DRAP1 SNX2 LAT2 FCHSD2 PRKD3 CORO1A NDUFA12 LSM10 PACS1 CREBRF UQCRHL TRIM22 TXN ATP5PD SMIM7 CPSF1 MPC2 PNRC2 GUCD1 DDX27 RNPC3 HMGB2 SWAP70 TUFM SLBP SNRPF SRSF6 BPTF NFATC1 PHF1 DR1 LTAP1 ITGB1BP1 AIM2 SRSF5 RPL10 SAP18 SUN2 BBX JUP RASA3 BFAR BTF3L4 MZB1 U2SURP MBNL1 SP3 AKR1B1 RPL26 RPS3A CAPZB MICAL1 ATP1B3 NELFCD SLC7A6 DDX24 INTS10 RPL37 ITGAM PGK1 HEXA ANKRD44 RBM17 RHBDF2 LGALS9 MDH2 XRCC5 CYCS PSMB2 NDUFA7 CPNE1 MICU2 PSMF1 NAP1L4 TANK CHMP1B CUX1 KMT2E SMARCA4 JUND TBCC AHNAK SNX3
Column: IMCB-9999-0-s002.xlsx-Supplementary_table_5-Unnamed_6

Genes (2425): ATP5F1E C12orf75 SCAND1 LYST TFRC SLX1A PRKACB FIS1 GPBP1 EIF3G KANSL2 FAABTP ACTR2 SSU72 SEC13 NOP10 TMC8 NUDT16L1 HCFC1 SS18L2 MYADM RNF19A RGS14 TMEM14B TIMM13 REST ATP5MF GPR174 EIF3D CSTB ESD SERPINB1 SYNCRIP MTERF4 RGS2 GUK1 GAPDH PPA2 FBXO7 BPTF NOP58 PPP1CA DUSP22 PTPRC APOBEC3C ZNF638 CXCR4 SH3BGRL TP53I13 FOSB CDK5RAP3 FYRD1 RPS7 VPS4A OST4 RNF141 IFT25 CLK4 RPL34 CDC37 POLR2J MED10 MAP4K2 MAPRE1 NAGK RPSA2 DDX5 TRA2A APPL1 PNKD SDF4 OGT CD22 PDCD4 RAB11FIP1 TMEM165 SET MAP4 TMEM222 ATP1B3 NUBP2 NAA10 TAP1 WASHC4 PTMA RBBP4 FKBP3 BACE2 SRSF10 PPP2CA RIPOR2 RPS21 ITPR1 SSR3 KIF5B NCF1 POLD4 SNRPE ATP5F1D RPL18A FLNA CALCOCO2 CHTF8 CYC1 NFKBIZ PPP1R18 EPB41 PHF11 TMEM183A HPCAL1 MAP3K8 USP16 IDH3G PDIA6 MRPL34 CD53 SPCS2 HLA-G POP5 AP1S2 SON SASH3 TMEM219 PRPS1 HMGB2 RPL17 CCDC69 STRBP PTPN6 COMMD1 ACTN4 TXNL4A GNB5 VPS13C AIP PREX1 NLRC5 TNFRSF1B BCAS2 MTDH SPIB TCEA1 CUL4A CCT2 UBE2J1 MCUB ELOF1 ATF6B UBA7 CBLL1 RBM22 YTHDF2 ATXN2L TECR RPL13A PRDX2 ARGLU1 FDPS MT-ND3 RMC1 ARID5B UVRAG RIPOR1 EIF1AX FCGR2B RNPC3 ARHGDIB LAMTOR1 RBM25 PFKP MARK3 UQCRC1 MYO1G RNMT RASSF5 SNRNP70 HMG20B RUBCNL GLTP IMPDH2 MRPL42 HUS1 BCCIP BCL7A CENPT FLII SEC61A1 CCDC107 SUMO3 IDH2 ENSA DAXX SRPK1 LARS1 CDKN2D TSPAN3 PTPMT1 SRSF7 NEDD8 TBC1D9B ORAI2 LATS1 MRPL55 SIRT7 DENND4B R3HDM4 PFDN5 COMMD3 NIT2 SMDT1 RAD23A TGOLN2 UBXN11 PCSK7 AFF3 CANX MAP2K2 LPXN MCPH1 CTPS1 SSR2 SIVA1 CD81 ARHGAP17 NACA N4BP2L1 ENY2 WWP2 SNRPA TLR10 SMIM10L1 ARRDC2 TMUB2 TMSB4X PEBP1 NDUFA6 MRPL11 NKTR MS4A1 POLR3GL RHOT2 LSM4 TANK ATRAID ADAM28 MAD1L1 NAP1L1 NDUFB3 CD19 SF3B6 OSGEP HNRNPA3 EIF6 HK1 COMMD7 PDCD2 PAF1 MARCKS SPPL2B MACF1 PSMD2 WSB1 SLC37A1 RNPS1 GTF3C6 DNAJA2 PEF1 TRAPPC5 RAB4B SOD2 ARPC1B DPP7 MED30 ZNF655 NUTF2 TIMCC RNF220 CDKN1A COX6A1 SPG7 MYBBP1A YPEL5 SFSWAP DMAC1 YIF1A LYRM2 PFDN2 ARID1B ARPC1A TRPV2 ARHGAP30 CSRNP1 MEAF6 SCP2 PIKFYVE LSM3 EPRS1 IRAG2 TMEM50A CCT3 COX17 ECHS1 SFPQ BEST1 SNRPA1 EEF1A1 MTMR14 TP53INP1 PA2G4 CSNK1G3 MT-CO3 DRAM2 DNTTIP2 ACP5 CCAR1 CIB1 NT5C3A IL4R MYL6 KAT6A ZNF296 PHPT1 BIN2 PFN1 ATP5MC2 IDS H2BC12 SDAD1 TLE4 HNRNPM NECAP1 NDUFS5 ST6GAL1 EIF3C GRSF1 SYTL1 COPZ1 DGLUCY UBB MPHOSPH8 SMARCA2 PRKD2 RBM26 HSPA5 NDUFA7 PDE4B NDUFV1 SNAP23 PGLS TBC1D10C GPX1 RPS20 SRSF11 CDC40 SVIP GRAP OCIAD1 MRPL38 PCNP PHB1 GUCD1 TMEM147 DUS2 POM121 RABGGTA NCF4 GEMIN7 BRWD1 SKAP2 HNRNPK MFNG PNISR ING4 TMEM156 DDX39B CHD4 TIFA FAM133B MIS18BP1 DCTN1 LSP1 PHF3 HOPX PIH1D1 CAPZB TOMM20 MARS1 DNAJC19 NAPA CDV3 VDAC3 CMPK1 RWDD1 KRTCAP2 ARLN ABLIM1 NCOR1 RPL7L1 NUDT22 WBP2 NFKB2 LSM14A RAP1B SLC25A37 ETFA LCP1 TMEM138 LOC102724023 AP2S1 BUD23 C2orf68 EIF4E2 RASAL3 BUB3 SMCHD1 BCAS4 PPP2R3C SCAF4 ARHGEF2 SELENOW BRD2 SLC25A3 LAMTOR2 RNF7 AP5Z1 CR1 RABGGTB SNRPD3 PMAIP1 OTUB1 PSME3IP1 DDX24 GNAI2 BRMS1 DNMT1 VDAC2 C11orf24 POM121C JUN NOL7 DGKD ELF2 RPS4Y1 CRIP1 MRPS25 PARVG RAD21 SAFB2 EIF2AK1 CYRIB ERCC1 AMFR BCL11A STK24 DPF2 RHOH GTF3A PRELID3B RILPL2 PSMB7 ZYX CORO1C EDF1 MARCHF1 IGFLR1 GEN1 MTCH1 NBDY DNAJB6 SEMA4B TTN PIM2 RPS10-NUDT3 ZNF740 EHD3 SRSF5 ADGRE5 RPL23A CLK1 POLR1F SRP9 YWHAQ ELOVL1 PSMD13 SERF2 STK17A DNAAF2 ELF1 FAM53B FCHO1 GRK2 NBPF26 GARS1 STXBP2 LNPEP SMN2 TXN2 SMARCC1 N4BP2L2 LYPLA1 ATP5MJ CSNK2B KRT10 VAMP8 SERINC1 GNPAT DDX6 VPREB3 MAPKAP1 PSMC2 ARIH2 TRAPPC6A SYNE2 TMBIM1 PDK3 SAT1 HLA-DOA RSL24D1 CTSA LBH RPL11 RPL36 LAMTOR5 NCOA7 IFI16 SAMD9L NCKAP1L SEPTIN1 VCP MANBA ZNF581 TAF1D GLIPR1 SELENOF CLNS1A LRCH4 HINT1 ARPP19 PTDSS1 EIF5A ST3GAL5 NUDC IRF7 PARP6 RPF1 ATP5MK SMARCB1 ESYT1 H3-3B LY86 SDHD HSBP1 MLXIP HHEX PSMD9 AVL9 TAF9 EIF3K RBBP6 NUP88 HNRNPR G3BP2 YIPF3 CDC5L SERP1 BLOC1S1 SIPA1L3 CNOT1 NDEL1 TYK2 NAAA PRNP FCHSD2 UNC13D ARF5 ORMDL1 TCF25 OFD1 TOB2 SRSF6 USP3 UROS DOCK8 YME1L1 EAF2 LIMD2 NSF ZFAND6 HNRNPH3 RPL7 HNRNPA1L2 TREX1 PHB2 TMED10 CCNL1 LAPTM4A STUB1 VTI1B METTL26 NT5DC1 EMP3 YARS1 HUWE1 ATIC GLO1 UBL5 ZFP36 RPL3 GAK MT-ND4 LDHB PPP2R5C RGS19 ATP6AP1 RREB1 MRPS16 HLA-DQA2 SLC44A2 TPM3 TRAPPC10 ATF7IP2 ANP32B GGA2 EIF3M MT-ND6 NCBP2 RNF167 BLOC1S2 SSBP4 TLE1 APEX1 CCND3 CD47 UBE2J2 UPF2 CD83 RASGRP2 WASHC3 DCAF7 MZB1 THEM4 CTBP1 SSNA1 ZCRB1 CHCHD2 POLR2G MACROH2A1 GSDMD RBM34 IRF2 ATP2A3 HSH2D HLA-DMA HPS1 TMA7 RNF4 SHKBP1 POLE4 PRKRIP1 TTC3 SLC7A6 ACAP1 NXF1 PNPLA2 IFITM3 EPC1 CDK16 HNRNPA1L3 RAB37 RPS19 ZNF331 BZW1 UQCR10 MICOS10 EIF3F HP1BP3 NUB1 OVCA2 EVI2B ARL6IP5 PPP1R14A CHMP4A VCPKMT ANXA6 EBF1 PLP2 PKN1 RAB29 UQCRH C6orf62 BAG1 ASCC3 FAM3C BTF3L4 ADIPOR1 NPC2 ALG13 STAU1 METTL17 INPP5K TRIM8 NPIPB5 GNB2 XRN2 ADD3 RFX5 EPS15L1 XPO6 BACH2 LAT2 QRSL1 RBM5 CNTRL LYPLA2 CEP350 NUDT4 AHNAK LAPTM5 CCM2 XRCC5 KLHL6 PLD3 EML4 SARAF DOCK10 UBE2D3 BOLA2B TTI2 ATG12 SMU1 YWHAH FAM120B CD55 ZC3HAV1 ITFG2 MRPL40 UQCRQ CDK12 TNFAIP8 ALDOA ABCF1 TMEM123 NDUFA3 H3-3A TPP2 CD2BP2 PQBP1 CCDC88B KHDRBS1 PFDN4 ISCU RPL23 RPS19BP1 NGDN MT-CO2 SYVN1 ATG5 RASGEF1B ADAM19 TUBB PAK2 PLPP5 CYFIP2 MICOS13 KMT2E FIBP IFI27L2 MRPL51 HSP90AB1 ELOC SURF1 SLC25A1 RPS16 CYCS GON4L TMEM154 PSAP AATF ACO2 ZCCHC7 ATP6V0D1 UPF3A ARMH3 ARHGEF6 MCTS1 LTAP1 EIF4G2 PLEKHJ1 ABHD14B TNFRSF14 WBP11 RSRP1 WDR83OS ANKRD36C SSR1 ROCK1 CNST TAPBP HM13 ZC3H12A NDUFA1 BSG AKIRIN1 SNRPD1 RBCK1 C9orf78 ANXA4 DELE1 CDK11B IK CHMP2A CYBB KRR1 PPM1B ALDH16A1 NDUFAF3 UPK3BL1 SUGP2 PNN ITGAL PARP14 RAB7A CEP57 STK10 RPS3A SNW1 HSP90AA1 FOXN3 CDC42 USP9X COX7A2 TOX SH3GLB1 AKIRIN2 S1PR4 NPIPB4 C12orf57 GABARAPL2 ACTR3 VMA22 COXFA4 SFT2D2 VAMP1 DAPP1 MYL12B MRPL9 AUP1 DNAJA1 KANSL1 CCNI NDUFAF8 RPL17-C18orf32 PSMD8 ILF2 ST3GAL1 ANXA2 FAM107B KLF12 BAX NXT1 PSMD7 MAP4K4 RPL36AL PPA1 ITPA SZRD1 PPP1R2 DAD1 RIPK2 PSMB4 EIF4A3 PPP2R1A ABI1 MATR3 DPY30 COX5B PWP1 OSER1 SMAGP STK38 ACSS1 MT-ND2 PSIP1 JUP RAB1B NOSIP GRB2 SPINT2 ATP5PB RTCB PTRHD1 H4C3 SIDT2 S1PR1 NADSYN1 INTS11 BRK1 MFF HMGN1 TRIM25 SPCS1 GCC2 LAMTOR4 CD44 AURKAIP1 SLC2A1 SETD2 ZBED5 STARD7 CAPN2 MLST8 NRBP1 CASC3 STAT2 EIF5AL1 ATP5F1A SMIM14 CCDC91 H2AZ1 ADI1 UCP2 DUSP2 CAPN1 CMTM7 MCM7 BBX EXOSC10 RHOG ASXL1 SLC25A5 MRPS12 TMSB10 GRHPR IL10RA YTHDC1 WIPF1 TCOF1 RPS6KA1 ARFGEF2 MTF2 YY1 DIABLO GGA1 PFKL SLU7 DUT APRT ADAR CDC26 OSBPL8 ENTPD1 DBI ADD1 IRF2BP2 UTRN SDHB CHMP1B ARID1A EEF1D BEX2 ACBD6 HNRNPU CHD9 APEH SNX5 CTNNBL1 VIM ARL6IP1 CCDC6 S100A4 PSMA1 SUB1 TALDO1 SEC31A TMEM256 CLCN7 MEA1 NDUFB5 RBM6 LILRB1 NDUFS7 URM1 UBA1 SAFB HIGD1A RERE DNAJC15 C1D CCDC85B P2RY8 RASGRP3 ITSN2 LPCAT1 SNRNP27 PLSCR3 SPAG7 WDR13 RPL26 HSP90B1 C1orf162 PRDX5 HEATR5B CLINT1 BACH1 EMC7 RPS29 IMP4 SAR1A LSM8 MRTFA MZT2A VPS36 NBPF15 LSM2 PCF11 ARL5A ACTG1 TAF10 ADAM8 POMP ARPC4 NME2 METTL5 NIPAL2 RPN1 RPS18 NDUFA11 M6PR COX14 HDAC3 SNRPB ACADVL ADK BANK1 CD24 YJU2 EIF3A HSPA4 TSPYL4 RO60 GOLGA8B SUPT4H1 P2RY10 PSMC6 FTL SERBP1 SRP14 INO80E PHF20 CHMP1A CASP2 HLA-DQB2 CRBN ERP44 RBM39 ARF4 HNRNPC NSD3 SNX2 CHD2 EMC3 WARS1 AP3S1 RNASEK RBIS RPL35A BLK APBB1IP HIF1A LY6E MBTPS1 OLA1 RIOK3 DNAJC2 SNRPC UBR2 POLR2A LSM12 SPSB3 TSTD1 COPS6 TMEM248 MPC2 EEF1B2 RBBP7 DDOST RPL19 FNBP4 RIC3 STOML2 IRF5 KMT2A RRAS2 PDLIM2 RPAIN BIN1 SLC75A1 YBX1 PPP6C ARPC5L SNX1 PSMB10 CPNE1 TRAF5 CELF1 TLE3 RABEP2 ANKZF1 ARHGAP9 ASH1L NARF LYRM4 FBXW2 HCLS1 AKAP13 RPS4X POLR2L ENO1 BANF1 FLOT1 CMTM6 IRF8 TMUB1 DDX21 TARDBP DEK EAPP CDK2AP2 DNAJC10 MRPL53 EGR1 ANKRD10 SNX3 DENND1C WDR1 RANBP2 MAT2A GRK6 SH3BP5 TYW1 RPL39 BAZ2B TRMT1 PHC3 RPL22 EIF1B SQSTM1 PFDN1 SRRM1 RPL37A ING3 SMIM26 ERP29 GNG5 SAMSN1 STK25 BCAP31 RPS6 POLR2E HVCN1 NIPSNAP2 SSB PMPCB TXNL1 DENND4A GIT2 CHP1 ZC3H12D SEPHS2 CNPY3 DIDO1 MRPL33 TMF1 ELAC2 CS HMGN2 USP4 GPR108 TPD52 MIEN1 STAP1 RALGPS2 S100A10 FAM117B ANAPC11 COMMD6 SP110 HNRNPA2B1 NSD1 ACAP2 EIF5 ATP5PD SEM1 ZFC3H1 COBLL1 IFRD1 ITGB7 SKP1 KDELR2 MICAL1 MAPK1IP1L PRPF31 PPP1R15A LASP1 SMC4 MBNL3 PYCARD WAC NFKBIA ANAPC5 PSD4 PLCB2 LARP4B PSMA4 UBE2L3 VARS1 RASSF1 IL16 PHTF2 CHMP2B ELOVL5 ECH1 MRPS11 FCRL1 DNPEP CHPT1 HMGB1 GRN COX20 GRAMD1C MT-ATP8 MTCH2 GPAA1 ARPC5 HIP1R NEK6 DR1 STAT6 TSPAN13 AKR1A1 C18orf32 MRPL54 ID3 PLCG2 PIK3IP1 MRPL41 MVP UBC BTG2 SLC17A9 SIGLEC10 CREBRF PSMC3 CCDC32 HMGN4 RPL14 GTF2I RPS17 GPR183 KGD4 PDCD6 CD99 TXNIP NCOA3 ZNF451 ZFAND2A PAIP2 FERMT3 OS9 IRF9 PKM COX5A RABAC1 UFC1 COA1 GLRX BTN3A2 TOMM7 RBX1 LRP10 RAC1 ITGAE SHARPIN SP140 POLR2F MAP2K3 LYN LTA4H CSDE1 FCRL2 RPS15A UBA3 NSFL1C PPIG ATG4B PAX5 RPS25 CNOT2 SUN2 RNF166 KAT5 USP6NL NECAP2 PIEZO1 CCR6 PBRM1 CAMTA1 MCM5 PHACTR4 TUBA1B RPL32 ATAD2B MRFAP1 RSF1 TGS1 ILF3 PKIG ATF7IP SUMO2 TFEB POLE3 CDC123 TNFRSF10A IFNGR2 CD48 MRPS30 MTPN ELMO1 PSMF1 SRP72 KYNU PDLIM1 YWHAB CALHM6 CHCHD7 NAA38 PPP3CC FAAP20 TRMT112 DAP PPP4R3B BLNK AKNA RAN TTLL3 PDAP1 GGNBP2 PRKAR1A VHL DDX41 RPLP2 COPA NDUFB2 MPV17 PTPN1 ITGAM NDUFS8 MBP H2AZ2 TRADD EIF2S2 ETFB NDUFA9 ZNG1E EIF2A GPS2 BIRC6 ANAPC16 MYD88 U2AF1L4 TMED8 TOMM6 SPPL2A CNBP TAX1BP1 P2RX5 MAN2B1 IFI30 RAB24 PSMA5 MRPL4 ACIN1 BTF3 BCL7B GNAS SSR4 STK4 SEC11A PARP1 TSC22D3 NIBAN3 RBM17 AMD1 FLOT2 DOCK2 GDI2 PLD4 UBE2E2 KPNA2 HLA-DPA1 RPS14 TKFC MRPL52 ALOX5 DNAJC7 ANKRD12 SH2B3 ALKBH5 RELB TRIR RAB1A SMAD3 SDHAF2 MICU2 PSMD6 RAPGEF1 REX1BD ARSA XPA UQCRC2 SNX29 ELOB NDUFB6 MT-ATP6 UBE2V1 RPL18 ATG3 PSMB8 ATF7 COASY TBL1XR1 MRPL21 UQCRB OSTF1 DHX36 RPS27 ROMO1 SCPEP1 NME1 SNRNP25 SRI GMIP PRPF38B CUX1 RAB6A PRKCD MED6 UBXN4 KLF3 PRMT1 SRP19 CALM2 PTOV1 PRDX1 ATP6V1F RPS9 TRMT10C ARID4B PTPRCAP RPL22L1 CCT5 HDAC1 EIF2B1 CIRSR FCMR NDUFA2 FBXW11 MRPS21 FMNL1 EPS15 DCTN2 SAMM50 TCERG1 ERICH1 REPIN1 MAP1LC3B NT5C PSMG2 ARHGAP4 CYBA CAT PTPN18 WDR33 TSPO JTB PDXDC1 UBLCP1 COPS3 SCIMP SELL CWC15 PRRC2A OGA DDA1 RACK1 SNX6 RPL24 ALKBH7 TBC1D1 SLC35A4 TMEM243 TBC1D5 NDUFB8 GMFG FTH1 SELENOH SIPA1 TMED2 LMBRD1 VMP1 ATRX ICAM2 RNF213 PIK3CD PRDM2 PYURF ECD IDH3B TNFRSF13B SH3D19 AP1G2 NOP56 NDUFA12 TUFM SRSF9 DARS1 COPS5 SUSD6 DCTPP1 NHERF1 RESF1 NDUFA10 SEPTIN9 KCNAB2 STX10 CCDC59 RTF2 HLA-DOB PSMB9 CELF2 IMPDH1 SLC71A1 IKZF3 TGFBR2 MAST3 STIM2 ABTB1 PET100 TANGO2 NDUFAB1 PHYKPL CXXC1 LYPLAL1 ARFGAP2 RAB11B GET3 DEF8 SMAP1 TBC1D22A TRPT1 ABRACL PSMA2 FNBP1 MYO1F SOD1 RPN2 NOB1 RFTN1 ARHGEF1 SMC6 JPT1 DUSP1 SNRPD2 MIDEAS SMARCC2 DDX39A HSPA8 CWF19L2 SEPTIN6 MRPS34 ZMYND8 FBXL5 OAZ1 PRKRA FOS MRPL37 HNRNPH2 PHACTR1 AAMP CLTB VDAC1 PTPA BTG1 NUP210 TOMM22 WDR45B MDH2 RAB10 ATG16L2 HIGD2A SRSF2 ACYP2 POLR2J2 PTPN2 SMS SEC62 IRF1 MAP3K1 LRRC58 JAK1 GPX4 VPS28 DDX47 NBPF10 CALR TGIF2 ATP6AP2 ZNF706 PRRC2C FLI1 PLEK B2M CTSH KDM2A ATP5F1C ACTB FDFT1 DEDD2 HELZ RPL5 GLRX3 CHD7 TMEM87A RASA4 PRKD3 MYC MPG FOXP1 LSM10 RNASEH2C ACAA1 CENPC UFD1 EIF3E CD74 GANC PSME1 SND1 CYBC1 TKT MDM4 DYNC2I2 MDH1 COX7B RPA2 ANXA5 ERGIC3 NDUFS2 ASAH1 SF3A1 QARS1 PPP1R12A SLX1B ITGA4 ITGB1 ARHGAP24 TRAF3IP3 RBM4 UBE2N SYNE1 SDR39U1 RIC1 VAMP2 TTC14 LONP2 TMEM230 TMBIM4 AKR1B1 DECR1 STARD3 TMEM134 DENR SMC3 MAN2A1 ATP5MC3 RPL27A FNTA PRKCB GOLPH3 RALY NRDC NCR3 NONO LTB HDDC2 UQCRFS1 RCN2 ATM RPL21 ZNF106 KTN1 NSMCE3 CCNDBP1 ARAP1 PBXIP1 TNFAIP3 WDR6 RBL2 ZNF687 TENT2 PRKDC SCARB1 INPP5D ZNG1A HLA-DQA1 VTA1 HERPUD1 TNIP2 TAF7 RNF13 SLBP IL13RA1 HLA-DPB1 TLN1 CLASP2 TRAF3 UTP18 TUBA4A NGLY1 G3BP1 ASB8 MAP4K1 IFT20 RPL7A KDM4C AP1M1 BLOC1S6 NOC2L HLA-DRB1 OXA1L CYTH4 MMADHC PDCD6IP TMT1A BTN3A1 HMOX2 HECTD1 PNKP KRAS SIGIRR WDR43 SELENOK BDP1 NLRP1 BRD9 OGFR BBLN EGLN2 SNRPN VPS51 MARCKSL1 GPSM3 TTC19 ANXA11 FCRL5 DPP8 RBM3 DRAP1 RBM7 SEL1L3 MAT2B JCHAIN SMIM7 RPL36A RPS5 ZNG1F RNF126 CHURC1 ADRM1 SCAMP3 MOB1A CFL1 HLA-DQB1 SYNC CEBPZ BLCAP CPSF6 SRSF4 SNRPF SHISA5 NFYC S100A11 SIRT2 RSBN1 C19orf53 GPS1 ZNF207 CUL5 TLE5 MYLIP CACYBP TXNDC12 BTK ICAM3 CD82 UBTF PSMB2 CAP1 RPL41 TIMM23 UBE2L6 ZBTB35 RBM8A P4HB NCBP1 GOLGA4 PTP4A1 HNRNPAB PIK3AP1 PIP4K2A AIMP1 POU2F2 CRTAP BCL10 TPR RPL27 GDI1 RBFA PTBP3 ZEB2 NUDT5 RTRAF UBE2G1 ETF1 USP10 PALM2AKAP2 ATP5PF PTK2B SP100 CCDC142 TMC6 DCXR CAPNS1 NOTCH2NLC TWF2 CTSB RCAN3 COTL1 SYK PLEKHF2 DNPH1 CAPZA2 DDT NUCLEOLIN PNRC2 TCIRG1 DDAH2 ISY1 TSLIG1 COX6B1 MOB3A CAMK2D IL2RG ARHGAP1 ARL6IP4 MRPS15 GYPC PSPC1 PUF60 FBXW5 RAMAC GAPT CALM1 MYH9 TCF3 TPP1 CYB5R4 HAX1 PPP1R7 TPI1 HNRNPD CFLAR HADHA STRAP FAU CLASRP CKAP4 LMAN2 PARP8 RAB5IF AIM2 DMTF1 STAT1 SMAP2 RNF114 PAFAH1B2 TMEM175 MEF2C HSPD1 PRDX6 FIP1L1 PPIA SNX10 NDUFB1 MZT2B DEF6 PDHB RB1 TCP1 SECISBP2 TRIM22 ZNF800 HEXA CD40 MTG1 GLUD1 NDUFA5 BOD1L1 FGD2 SPI1 NUP62 TNIP1 MRPS35 NOTCH2 RPS6KB2 MTSS1 DGKA ARPC3 PSMD4 HNRNPUL1 SF3B2 CRIP2 SUGT1 PRPSAP2 MRPL57 TRA2B DYNLL1 RAB2A IFITM2 FAM204A SLC25A45 PRMT2 SMNDC1 NELFE PSME3 KDM5A CAMLG TRAPPC1 ZNHIT1 SCNM1 SPG21 APOBEC3G DAZAP2 TES ATXN10 JUNB CHRAC1 BRI3BP ATP5MG KAT7 ATP5MC1 RABEP1 TENT5C ZBTB24 SRPK2 PTP4A2 CLIC4 PDS5A KLF6 NDUFS6 GSTK1 BACC1 SAP18 MRPS5 LDHA TBCC SCFD1 MRPS7 ARHGAP27 HGS UFM1 OXLD1 DRG1 FUS FGD3 F8A1 CDK14 CNPY2 METTL3 RAB11A TBCA TMED3 RPL37 SRGN CD180 POU2AF1 RFXANK NDUFB7 SH2B2 RPS23 RHBDF2 ZNF280D DDHD2 FGR CIAO1 PABPC1 COX4I1 CASP4 ZC3H15 CSNK1A1 IQGAP1 C11orf58 PMVK XIAP ZNF24 PACS1 MTHFD1 DYNLRB1 SSH2 USF3 COX7A2L SLC25A39 PRPF40A STX7 CYTIP INSIG1 IMP3 SYNGR2 CDC42SE2 CCT6A NEK9 GOLM2 CNN2 RAB8A SH3BGRL3 SRGAP2 VSIR DOK3 KMT2D SWAP70 IFITM1 NDUFB4 RPL9 EVL PSMD10 SLC25A38 VTI1A MT-ND4L POLR1D CDC42SE1 PRKCSH SYNRG CDCA7L TOX4 CPNE5 ARL16 LITAF PILRB CTC1 OSBPL9 REEP5 MRPS24 NCOA4 SERINC3 GADD45GIP1 DDX27 ETNK1 BABAM1 LUC7L LDB1 NUAK2 TTC7A PNOC PAPOLA CYTH1 HNRNPF SYF2 PGK1 MCM3AP VOPP1 MSL3 PSME2 TNRC6B PPM1K PHKB ATP6V1G1 UBL7 PPIB RSU1 CAMK1D NCSTN CPNE3 GABARAP NDUFB10 IDI1 RPL30 SHMT2 EFCAB14 PXK RSAD1 CYB5R3 CLTA DMXL1 SREBF2 UBAC2 MRPL43 PML PSMB3 NOTCH2NLA IP6K2 CD164 CASP8 BTAF1 MOAP1 FCER2 MRPL23 RHBDD2 ERVK3-1 PSMC5 PHF21A CXCR5 PDIA3 POLDIP2 CAPG BAZ1A ARHGAP25 AFF4 RNF10 SEC11C RAC2 BET1L WASF2 PCBP1 TPD52L2 GLG1 DCAF8 FKBP8 PTBP1 DHPS PARK7 TFAM SETX CD79B PPIE PABPN1 MIF UBE2A EEF2 PPP6R2 OSTC NCBP2AS2 RNH1 KLF10 RNPEPL1 RNGTT SNU13 NICOL1 WIPI2 SNX17 ZNF644 PPHLN1 CCDC12 SRRM2 RANBP1 MT-CYB ADPGK HLA-F NIP7 CTDSP2 KXD1 CREB1 NEMF STK40 PGAM1 IKZF1 GRK3 SPG11 CLEC2D SH3KBP1 FASTK SF1 YLPM1 MT-ND1 PDCD5 PARP12 EIF5B RC3H1 PPP1CC EIF3H ISG20 MYL12A OSBPL10 PARN NR4A2 CUTA PPM1G EIF3I CD52 RPS3 MAF1 ST13 CORO1A CCT7 NASP NIBAN1 CSNK1D TEX264 CYB561A3 CCT4 NOTCH2NLB FUNDC2 AK2 SNX22 ATP6V0E1 RPS15 RPS27L GPATCH8 FAM32A DDX46 RPL28 NDE1 YWHAZ HNRNPA0 LY9 HNRNPA1 CD27 CHD1 MRPS6 NDUFS4 CARD16 SGSM3 BABAM2 CIRBP RHOA MCRS1 ITGB1BP1 MBD4 TAF11 PRELID1 RABGAP1L BNIP2 MGMT MED16 SEC61B NDUFB9 UBA52 COX7C TBCB EIF4EBP2 TPT1 RPSA AP2M1 FNIP1 GABPB1 TXN FLAD1 SRM ATP1A1 PSMA7 RPL38 THOC2 SYPL1 PPP4C PIN1 ENTPD4 LPP TMEM179B RPS13 SP140L FKBP1A EIF2B5 FCRL3 INO80D PCIF1 CD1C SMIM19 TUBB6 TPM4 CCS SEPTIN7 NIPBL MRPL20 SCAMP2 PARM1 SLC38A2 PSMB1 NHP2 CCNK EID1 VAPA TSR3 SUMF2 TSN RPL31 MAPRE2 GNB1 AKAP9 CAPZA1 MSN CCDC124 ITGB2 EWSR1 FCRLA CENPX ITM2B UNC93B1 RNASEH2B MIF4GD VPS35 RPS27A CSK RBM42 MCRIP1 PAN3 PNRC1 SPTBN1 EMB CD80 SMARCA4 MYCBP2 LUC7L3 NSMCE1 UBE2I SLC50A1 CCNG1 ZMYM2 TNFRSF13C SLTM CIITA MIIP MAPK8IP3 UCKL1 TRIM38 PLAC8 RAB5C DCTN3 PRRC2B NR1H2 CLIC1 HADHB EHD1 HMGA1 ETS1 NOP53 DGUOK MLF2 XBP1 NAXE ARID5A ALOX5AP RNF187 CNOT8 SH2D3C ATP5PO TADA3 KLF13 HLA-DRB5 CORO7 RNF138 SYAP1 TERF1 COPS9 IL10RB SVBP SRSF8 DPP9 SRCAP DBNL EIF4A1 DDX17 NUCB1 TOR3A FAM50A ATP2B1 SF3B4 BST2 WDFY4 MARF1 RBMX RAB30 CHKB FXYD5 MT-ND5 ATP5IF1 EIF2S3 METTL23 SEPTIN2 HSD17B10 KARS1 MT-CO1 ARHGEF18 TCF4 RCSD1 TMEM109 VASP TP53 MYO9B GANAB NSMCE4A CALM3 CCDC167 TMX4 LENG8 PRP4K EIF1 THOC7 ATXN7L3B MRPL44 GHITM JMJD1C TUT4 MBNL1 CCT8 POLR2B RPS24 EZR DCTD TRAPPC3 IL27RA SHFL APH1A GPI RBM12 SERTAD2 LMBR1
Column: IMCB-9999-0-s002.xlsx-Supplementary_table_6-Unnamed_6

Paper: PMC9878167 (part 2 of 3)
